Source: Rummagene, which extracts columns of genes from supplementary tables. Genes are given as human symbols even where the study used another organism, and not in the table's order.

Genes (20): B3GAT1, CCR4, CCR5, CCR6, CCR7, CD14, CD19, CD1C, CD27, CD38, CD4, CD40LG, CD7, CD8A, CR2, CXCR3, CXCR4, CXCR5, ICOS, IL7R
Column: e00901-18.nxml--Target
Caption: 9 viremic individuals. Cells were stained with a panel of 30 cell surface markers (**Table 2**)  Mass cytometry panelCD4CCR6CD19ICOSCD8IgDCD7CD57CCR4CXCR5CD21CXCR3CD27CD11cCCR7CD25CD14CD1CCD32-APCCD20CD38CD45RACD40LCD3CCR5HLA-DRPD-1CXCR4CD127CD16Live/Dead

Paper: PMC6158413
